Paper: PMC10250492
Gene lists read by software from the paper's tables and supplementary files (Rummagene). Names were converted to human gene symbols, whatever the organism studied; row order is not kept.

Column: 41431_2023_1312_MOESM5_ESM.pdf-1-Unnamed_4
Caption: and/or rhabdomyolysis (12%), or other muscular problems (19%). In this group of 1880 individuals, 2**3**  Sup. Table 3
Genes (6): GAA LARGE1 NEB OGDHL SGCG TTN

Column: 41431_2023_1312_MOESM4_ESM.pdf-0-Unnamed_3
Caption: Exome sequencing was performed as previously described [1**2**]  Sup. Table 2
Genes (8): CACNA1A CACNA1G GCH1 GNAL ITPR1 NKX2-1 SGCE SPAST

Column: 41431_2023_1312_MOESM4_ESM.pdf-2-Unnamed_4
Caption: Exome sequencing was performed as previously described [1**2**]  Sup. Table 2
Genes (10): FARS2 GALC KCTD7 PANK2 PDHX PRKN SPG11 SPG7 SYNE1 TANGO2
